Paper: PMC9570225
Source: Rummagene, which extracts columns of genes from supplementary tables. Genes are given as human symbols even where the study used another organism, and not in the table's order.

Column: ijms-23-11287.nxml--Gene_Product
Caption: was used as an internal control. Primers used in this study are shown in **Table 3**  Primer sequencesCSF1RReverseVEGFATGFβ1IL6SNAILCAMPMMP3MMP9MMP2FGF2TNFαIL8α-ACTIN
Genes (10): CAMP, CSF1R, CXCL8, FGF2, IL6, MMP2, MMP3, MMP9, SNAI1, VEGFA
